Paper: PMC3070083
Source: Rummagene, which extracts columns of genes from supplementary tables. Genes are given as human symbols even where the study used another organism, and not in the table's order.

Column: 11011_2010_Article_9230.nxml--Genes
Caption: and the end product markers of GAG function, such as FGF1 and FGF2 (Table **5**)  Elevated expression of genes essential for HS biosynthesis in MPS IIIB mouse brainsb1 moNDST1NDST2NDST3NDST4GLCEFGF1FGF2
Genes (7): FGF1 FGF2 GLCE NDST1 NDST2 NDST3 NDST4
